Gene lists read by software from the paper's tables and supplementary files (Rummagene). Names were converted to human gene symbols, whatever the organism studied; row order is not kept.

Genes (26): CCND1, CDC25A, CDKN1A, CEBPE, CIITA, FGF2, FGFR3, HMOX1, HSP90AA1, ICAM1, IRF1, IRF7, IRF8, JAK2, LY96, MUC1, MVP, MYC, PML, PPARA, PRKCE, PTGS2, S100A10, STAT1, STAT2, UPP1
Column: 42003_2025_7843_MOESM3_ESM.xls-Fig_3a-gene_symbol

Genes (36): CCL3, CCR1, CD22, CD40, CD40LG, CDKN1A, CEBPE, CIITA, FCGRT, FGF2, FGFR3, GBP5, HMOX1, ICAM1, IFNB1, IFNG, IL1B, IRF1, IRF7, IRF8, IVL, JAK2, KRT17, LY96, MUC1, MUC4, NOS2, NR1H4, PML, PRKCE, PTGS2, S100A10, STAT1, STAT2, TLR3, UPP1
Column: 42003_2025_7843_MOESM3_ESM.xls-Fig_S4a-Unnamed_0

Paper: PMC11889220
